Paper: PMC7778524
Gene lists read by software from the paper's tables and supplementary files (Rummagene). Names were converted to human gene symbols, whatever the organism studied; row order is not kept.

Column: ott-13-13237.nxml--Gene_Symbol
Caption: between cancer and normal tissues; CENP-A was significantly overexpressed in gastric cancer tissues (p<0.05) (**Table 1**)  Part of the Differentially Up-Regulated GenesTCFL5SERPINB5PLK4TLR2PTPRGMNDACENPACSTAPFN2TFF1GNEKITAUHCRIP1
Genes (14): MNDA TFF1 CENPA GNE KIT TLR2 PFN2 CSTA TCFL5 AUH SERPINB5 PTPRG PLK4 CRIP1
